Source: Rummagene, which extracts columns of genes from supplementary tables. Genes are given as human symbols even where the study used another organism, and not in the table's order.

Genes (499): ABL2, ABRAXAS2, ACTG2, ADAM19, ADAMTS1, ADAMTS5, ADAMTS6, ADTRP, AEN, AFF4, AIMP1, AIMP2, AKAP12, AKIRIN1, ALKBH1, AMIGO2, AMMECR1L, ANGPTL4, ANKRD1, ANKRD13A, ANKRD18A, AREG, ARHGAP11B, ARK2N, ARRDC4, ARSJ, ASB1, ASPNAT, ATF4, ATP2B1, B3GALT1, BAIAP2, BAK1, BATF3, BCL10, BDNF, BICD1, BIRC2, BIRC3, BLZF1, BMP2, BMPER, BMPR1B, BNC1, BNIP1, BORA, BRF2, BRIX1, BYSL, C10orf88, C21orf91, C2orf42, CACHD1, CASP3, CBLB, CCDC112, CCDC59, CCDC86, CCNF, CCNT1, CD274, CDCP1, CDK17, CDK6, CDKL5, CDKN2AIP, CEBPZ, CEP170, CFAP58, CFLAR, CGB3, CHD7, CHIC2, CHST3, CITED2, CLDN1, CLMP, CMKLR1, CNN1, CNST, COA7, COPS2, COX19, CPED1, CRLF1, CSGALNACT2, CTU1, DAB2, DAW1, DCAF4, DDI2, DDX10, DDX20, DDX21, DDX28, DDX31, DGKI, DKC1, DKK2, DLC1, DLK2, DNAJB4, DNAJC2, DNMBP, DPF3, DSP, DUSP14, EAF1, EIF1, EIF5, ELL, ELL2, ELOVL7, ENTPD7, EPC2, EPN2, ERBIN, ESM1, ETV4, FAM131A, FAM131B, FAM241A, FAM86B1, FBXO28, FGD4, FGF1, FGF2, FGF5, FHL3, FLNC, FOXL1, FOXN2, FOXP1, FRMD6, FST, FUOM, GALNT4, GBX2, GCKR, GDNF, GFOD1, GJC1, GLIS3, GOLGA8F, GOPC, GPATCH2, GPATCH4, GRAMD1B, GRPEL2, GSX2, GTPBP10, GTPBP4, H2AC19, H2BC21, H2BC4, H4C3, HAS2, HES4, HIVEP1, HK2, HS3ST3A1, HSPB8, HTD2, HYCC2, IBA57, ICAM1, IFRD1, IGFBP3, IKZF2, IKZF5, IL11, IL12A, IL32, IL4R, IL6R, IL7R, INHBA, INSYN2B, IRX5, ITGB3, ITPRIP, JARID2, JRKL, KBTBD11, KCNH1, KCNK3, KCNQ5, KCTD5, KCTD9, KDM7A, KHDRBS3, KIF1B, KITLG, KLF5, KLHL26, KREMEN2, KRT34, KRTAP1-5, KRTAP2-3, KRTAP4-12, KRTAP4-8, LAMB3, LENG1, LIME1, LMCD1, LOC102724159, LOC122526780, LOC128125822, LONRF3, LRRC8C, LTO1, LUZP1, LYAR, LYSMD3, MACIR, MAD2L1BP, MAK16, MAML2, MAP3K7CL, MAP6D1, MARCHF1, MARCHF3, MARS2, MED10, METRNL, METTL1, MFSD2A, MGLL, MICAL2, MICU3, MITF, MIURF, MOCS3, MOK, MRM1, MRM3, MRPS30, MSANTD7, MTF1, MYBL1, MYNN, MYPN, NALF1, NAMPT, NAV3, NEK7, NFKB2, NFX1, NFXL1, NGDN, NGF, NHS, NIFK, NIP7, NKX3-1, NLRP10, NOB1, NOC3L, NOL11, NOP16, NOP2, NOP56, NOP58, NPAS1, NR3C2, NRG1, NSRP1, NT5C3A, NTF3, NUDT19, NUFIP1, ODC1, ODR4, OSBP2, OSBPL6, OTUD7B, OXTR, P2RX5, PAK1IP1, PALM2AKAP2, PCDH1, PCDH7, PDCD11, PDLIM4, PDLIM5, PGGT1B, PHC3, PHF12, PHLDA2, PIK3CD, PIP5K1A, PITPNB, PLAUR, PLCXD1, PLD6, PMAIP1, PMEPA1, PNO1, PNP, POLK, POLR1F, POLR1G, POLR3C, POLR3D, PPAN, PPIL4, PPP1R15A, PPRC1, PRELID3A, PRSS53, PSMD1, PTHLH, PTP4A1, PTPRE, PTPRR, PTX3, PUM3, PVR, PWP2, QTRT2, RAB33B, RAB38, RABGEF1, RAI14, RAPH1, RASAL2, RASEF, RASSF1, RASSF8, RBM48, RBM7, RCAN1, RELB, RELN, RGCC, RGMB, RGS20, RIOK1, RIOK2, RIOK3, RIPK2, RND3, RNF111, RNF113A, RNF114, RNF138, RNF169, RNF19A, RNF19B, RNF25, RPF2, RRN3, RRP1, RRP12, RRP15, RRP9, RRS1, RSBN1, RSF1, RSL1D1, RTL5, RUNDC1, S1PR1, SACK1H, SAT1, SCG5, SDE2, SELPLG, SERPINB2, SERPINB8, SERPINE1, SERTAD2, SETD1B, SH2D5, SH3BP5, SH3BP5L, SH3RF1, SHC4, SIK3, SIRT1, SLC16A6, SLC20A1, SLC30A1, SLC35E4, SLC35G2, SLC41A2, SLC4A7, SLC7A1, SLIT2, SLX9, SMN1, SMOX, SMURF2, SNAPC1, SNW1, SNX24, SOCS2, SOD2, SPHK1, SPNS2, SPOCD1, SRFBP1, SRGAP1, SSTR1, ST3GAL1, STARD13, STEAP1B, STK39, SYNE1, SYTL3, TAF1A, TAGLN, TASOR2, TBX2, TERT, TGDS, THAP1, THG1L, THSD1, TIMM10B, TIMM23B, TIMM9, TLCD3A, TMEM11, TMEM190, TMEM200A, TMEM233, TMT1B, TNC, TNFRSF10A, TNFRSF12A, TNS1, TOB2, TP53BP2, TRIM11, TRIM35, TRIM36, TRIM47, TRIO, TRPC4, TSLP, TWNK, TXNIP, TXNL4B, U2AF1, UAP1, UBL3, UBR4, UFM1, UFSP1, URB1, USP12, USP36, UTP3, UTP4, VEGFC, VGF, VGLL3, VPS37B, WARS2, WDR20, WDR3, WDR43, WDR74, WDR75, WDR89, WNK4, YAE1, YRDC, ZBTB11, ZBTB21, ZBTB43, ZC3H8, ZCCHC7, ZCCHC8, ZEB1, ZFAND1, ZFPM2, ZNF134, ZNF17, ZNF282, ZNF304, ZNF317, ZNF329, ZNF408, ZNF484, ZNF530, ZNF586, ZNF622, ZNF670, ZNF692, ZNF777, ZNF800, ZNF804A, ZNHIT2, ZNHIT6, ZSWIM6, ZXDB, ZYX
Column: 41540_2025_590_MOESM2_ESM.xlsx-Genes_by_Cluster-Supplemental_Data_1_Genes_within_each_identified_cluster

Genes (277): ADM, ADRB2, ALDH1B1, AMOTL2, ARAP2, ARC, ARID3B, ARID5A, ARID5B, ARL5B, ATF3, ATP1B1, B3GNT2, BACH1, BCAR3, BCL6, BHLHE40, BIN3, C11orf71, C3orf52, C6orf141, CASS4, CBARP, CBX4, CCDC190, CCDC71L, CCDC85B, CCL2, CCL3, CCN1, CCN2, CD83, CDC42EP2, CDKN1A, CEBPB, CEBPD, CGB2, CGB7, CHMP1B, CHSY1, CLCF1, CPEB2, CREB5, CRISPLD1, CSF2, CSRNP1, CTTNBP2NL, CXCL1, CXCL3, CXCL8, DACT1, DCUN1D3, DDIT3, DDX59, DKK1, DLX2, DOCK10, DOT1L, DUSP1, DUSP10, DUSP16, DUSP2, DUSP4, DUSP5, DUSP6, DUSP8, DYNLT4, EDN1, EFNB2, EGR1, EGR2, EGR3, EGR4, EID3, ENC1, ENTREP2, EPC1, ERRFI1, ETS1, ETS2, ETV3, EXOC8, F3, FBXO30, FEM1B, FEM1C, FERMT2, FILIP1L, FOS, FOSB, FOSL1, FOSL2, FOXC1, FOXC2, FOXD1, FZD8, G0S2, GADD45A, GADD45B, GATA6, GBP1, GBP2, GEM, GPCPD1, GPR183, GPR3, GREM1, HBEGF, HDAC9, HIVEP2, HIVEP3, HLX, HOMER1, HRH1, HTR1B, IER2, IER3, IER5, IFFO2, IL1A, IL1B, IL1RAP, IL6, INSIG1, IQCJ-SCHIP1, IRAK2, IRF1, ITPKC, JAG1, JMJD1C, JUN, JUNB, JUND, KBTBD8, KCTD11, KDM6B, KIAA1217, KLF10, KLF13, KLF2, KLF3, KLF6, KLF7, KLHL21, LATS2, LBH, LCAT, LIF, LURAP1L, MAFF, MAFG, MAFK, MAP2K3, MB21D2, MCL1, MEF2D, MEX3B, MIDN, MIEF2, MNT, MOSMO, MSC, MXD1, MYADM, MYC, NAB1, NAB2, NABP1, NEDD9, NFATC2, NFIL3, NFKB1, NFKBIA, NFKBIE, NIPAL1, NIPAL4, NOCT, NR4A1, NR4A2, NR4A3, NTF4, NUAK2, OSGIN1, OTUD1, P2RY11, PDGFA, PER1, PER2, PFKFB3, PHLDA1, PIM3, PINLYP, PLEKHO2, PLK3, PPP1R10, PPP1R15B, PPP1R3B, PTGER4, PTGS2, PXDC1, RAB23, RBMS1, REL, RELT, RGS2, RGS3, RGS4, RHOB, RRAD, RUNX1, SACK1G, SAMD4A, SDC4, SEMA7A, SERTAD1, SERTAD3, SGK1, SH3RF2, SKIL, SLC19A2, SLC20A2, SLC25A25, SNAI1, SNAI2, SNX18, SOCS1, SOCS5, SOCS6, SOWAHC, SOX9, SPATA2L, SPRED3, SPRY2, SPRY4, SRF, STK38L, SYDE2, TBC1D10A, TICAM1, TIMP3, TIPARP, TLNRD1, TMEM217, TMEM88, TNFAIP3, TNFAIP8, TRAF1, TRIB1, TSC22D1, TSC22D2, TSC22D3, TUFT1, USP27X, USP53, ZC3H12A, ZC3H12C, ZFP36, ZFP36L1, ZFYVE27, ZNF121, ZNF124, ZNF175, ZNF222, ZNF267, ZNF274, ZNF280C, ZNF281, ZNF441, ZNF469, ZNF548, ZNF551, ZNF597, ZNF644, ZNF674, ZNF697, ZNF699, ZSWIM4
Column: 41540_2025_590_MOESM2_ESM.xlsx-Genes_by_Cluster-Unnamed_1

Genes (465): ABCA7, ABCC5, ABHD3, ABHD8, ABTB1, ACKR3, ADAMTS10, ADAMTS15, ADORA1, ADRA1B, AGER, AHDC1, AKAP5, ALAD, ALDH5A1, ALG6, ANG, ANGPTL2, ANKEF1, ANKRD10, APAF1, APOL6, ARHGEF25, ARL15, ARRDC3, ARSI, ARTN, ASAP3, ASB13, ASIC1, ATOH8, ATP23, ATP8B3, B4GALNT4, B4GAT1, BBC3, BBS2, BCHE, BCL2L11, BCL2L2-PABPN1, BCL3, BCL9, BHLHE41, BMF, BMP4, BMP6, BRICD5, BTBD19, BTD, BTG2, BTN3A1, BTN3A2, BTN3A3, C1QTNF6, C1orf226, C20orf96, C21orf58, C3orf18, CABLES1, CABLES2, CACFD1, CACNG7, CACNG8, CADM1, CAMK2G, CAND2, CAPN5, CAPS, CASTOR2, CAVIN2, CCDC102A, CCDC134, CCDC77, CCN3, CCNG1, CCNG2, CD24, CDC42EP4, CDH18, CDK18, CDK2AP2, CDKN1B, CDKN2B, CDKN2C, CDON, CEP162, CGNL1, CHST12, CIART, CKLF-CMTM1, CMBL, CMTM1, CMTM8, COL13A1, COL1A1, COL4A3, COL4A4, COQ8A, CORO6, CRISPLD2, CROT, CSAD, CSF1, CYP1B1, CYP26B1, CYRIA, DAAM2, DAG1, DAPK1, DDIT4, DENND2A, DEPDC1B, DGLUCY, DHRS3, DIPK1A, DLG3, DLX5, DPYSL2, DRC10, DRC11, DZIP1, ECHDC2, EDNRA, EEIG2, EFNA1, EFNA4, EGFL8, ENGASE, EPB41, EPDR1, EPOP, EPOR, ERCC6, EXTL3, F11R, FADS2, FAM117B, FAM20C, FAM217B, FAM229A, FBXL14, FBXO32, FBXO33, FCSK, FHDC1, FKBP7, FLYWCH1, FOXO4, FOXS1, FRAT1, FRAT2, FUCA1, FZD2, GALM, GCA, GJD3, GLCCI1, GLIS1, GLIS2, GLMP, GM2A, GMPR, GNAZ, GNG2, GOLGA6L4, GOLGA6L9, GOLPH3L, GPR162, GPR39, GPRC5C, GRAMD4, GUCY1B1, HAS3, HCN3, HDHD3, HES1, HFE, HMGCS1, HMOX1, HRCT1, HSD11B1L, HSPA12B, HSPA1A, HSPA1B, HSPA2, HSPA5, ID2, IDH1, IER5L, IFI44, IFIT1, IFIT2, IFITM10, IFT27, IGIP, IGSF3, IMPA2, IRF2, IRF2BPL, ITPKB, KANK2, KBTBD7, KIAA0513, KIZ, KLF9, KLHL24, KMT5C, KSR1, L3MBTL3, LCTL, LDB1, LDLR, LFNG, LIPA, LIPE, LMNB1, LMOD1, LOC122513141, LPCAT1, LRATD2, LRFN3, LRRC17, LRRC20, LRRC23, LRRC45, LRRN1, LZTS1, MAB21L1, MAB21L2, MAGEH1, MAMDC2, MANEA, MANSC1, MAP4K2, MAST3, MBOAT1, MBTD1, MEGF6, MEGF8, MEGF9, MESP1, MEX3A, MICALL2, MIDEAS, MINDY1, MKNK2, MMP11, MMP15, MNMIP1, MPP2, MSI2, MSRB1, MTMR4, MVB12B, MXD3, MXD4, MXI1, MYLIP, MYLK2, MYPOP, MYRF, NACAD, NANOS1, NAPEPLD, NARF, NBEAL2, NDRG4, NEURL1B, NINJ1, NOL4L, NPTXR, NRP2, NXPE3, OLFML2A, OMA1, OPN3, OSR1, OTX2, P2RX6, PANK1, PANX2, PAPPA, PARD6G, PBX1, PCMTD1, PCYOX1L, PDCD4, PDCL, PDE5A, PDGFRB, PDIA4, PDK2, PELI3, PFKFB4, PGPEP1, PHETA1, PHF7, PHLDB1, PIANP, PIERCE2, PIF1, PIK3IP1, PIK3R3, PIR, PLA2R1, PLAG1, PLAU, PLCD3, PLCE1, PLD1, PLEKHA7, PLSCR4, PLXNB1, PNPLA3, PNRC1, POMGNT2, PPARA, PPP1R3C, PPT2, PRKCE, PRRT2, PTGFRN, PTGIS, PTPRJ, PWWP3A, RAB26, RAB27B, RAB31, RAB5B, RAB9B, RAD9A, RALGDS, RARA, RARB, RASD2, RASL10B, RASL11A, RGL1, RHPN1, RNASE4, RNF141, RNF157, RNF207, RNF208, RPS6KA1, RRM2B, RUNX2, SALL2, SCD, SDC3, SDF2L1, SEC31B, SECTM1, SEMA4B, SESN1, SH3PXD2B, SKP2, SLC12A8, SLC16A13, SLC16A14, SLC1A1, SLC25A35, SLC25A42, SLC26A4, SLC29A2, SLC2A11, SLC2A12, SLC40A1, SLC46A1, SLC46A3, SLC68A1, SLC6A6, SLC6A9, SLC7A11, SMAD6, SMIM3, SMO, SMPDL3A, SNCA, SNN, SNPH, SOX12, SPACA6, SREBF1, SSPN, STON1, SUFU, SUOX, SV2A, SYNGR1, TBC1D16, TCF7L2, TEAD2, TEF, TEKTIP1, TFAP4, THAP11, THAP8, THRA, TIPE1, TLE3, TMCC2, TMEM102, TMEM106B, TMEM107, TMEM117, TMEM121, TMEM164, TMEM240, TMEM35A, TMEM50B, TMTC4, TNFRSF10D, TNFRSF11B, TNFRSF1B, TNFRSF25, TNFSF9, TNRC6B, TNS2, TOX2, TP53INP1, TRIB2, TRIM22, TRIM45, TRIM62, TRO, TSHZ1, TSPAN15, TSPOAP1, TSSK3, TTLL1, TUBD1, UBA7, UCN, ULK1, UNC119, USP18, VAMP1, VASH1, VGLL4, VMAC, VSIR, WDR19, WFS1, WHRN, WNT7B, XKR8, XXYLT1, YPEL3, ZBTB12, ZBTB42, ZC3HAV1, ZCCHC24, ZFP36L2, ZNF117, ZNF219, ZNF248, ZNF358, ZNF362, ZNF385A, ZNF395, ZNF618, ZNF75D, ZNF862, ZSCAN2
Column: 41540_2025_590_MOESM2_ESM.xlsx-Genes_by_Cluster-Unnamed_2

Genes (80): ABLIM1, ANXA10, ARAP2, ASPNAT, ATP2B1, BAIAP2, BAK1, BEND3, CACHD1, CAMKK1, CASS4, CBLB, CMKLR1, DIRAS1, DLK2, DNAJB4, DOCK10, DPF3, EEIG1, EFR3B, ELFN1, ENAH, ENTPD7, ERFL, FAM131B, FST, GFPT2, GLI2, GPR137C, GPR68, HIVEP3, HTD2, IFNE, IGF1R, IGFBP1, INSYN2A, ITGB8, JARID2, KCNJ8, KCTD12, MAP3K4, MAP6D1, MEIS3, MMP16, MYB, NAV3, NLRP10, NR3C2, NTNG1, OSBPL6, PAQR5, PCDH1, PCDH7, PRR5, PTPRE, RAB7B, RASAL2, RBMS1, RDH10, RGS20, RGS4, RTN4R, SACK1H, SAMD11, SH3BP5, SHC4, SLC41A2, SSBP3, SSTR1, TBX2, TET3, TIPE3, TNFRSF19, TNFRSF21, TNS1, TRPC4, TSLP, ZEB1, ZNF365, ZNF469
Column: 41540_2025_590_MOESM2_ESM.xlsx-Genes_by_Cluster-Unnamed_3

Genes (71): ACKR3, ADRA1B, ANKEF1, APOL6, ASAP3, AVPI1, BBS12, BCL2L11, BCL2L2-PABPN1, BMF, BMP4, C1orf226, CABLES1, CACFD1, CASTOR2, CAVIN2, CDK18, CDKN2B, CIART, COL4A3, CTIF, CYP26B1, DAAM2, DAPK1, DDIT4, DUSP10, FAM229A, FHDC1, FOXN3, FOXO4, GJD3, GPRC5A, HBP1, HEG1, HTR1D, IFIT1, ITGB4, KLHL24, LZTS1, MGARP, MMP11, MYLIP, NANOS1, NEK11, NR1D2, PDE5A, PELI2, PER3, PKP2, PLCE1, PLD1, PLSCR4, PNRC1, PPP1R3C, RARB, REC8, RNF207, SLC12A8, SLC29A2, SLC2A12, SLC40A1, SLC46A3, SREBF1, STON1, TEF, TNFRSF1B, TP53INP1, VMAC, YPEL3, ZBED3, ZNF395
Column: 41540_2025_590_MOESM2_ESM.xlsx-Genes_by_Cluster-Unnamed_4

Genes (88): ACTG2, ADAMTS1, ADTRP, ANKRD1, ATP1A3, BATF3, BMP2, BMPER, CHSY3, CLIP2, CNN1, COL6A3, CRIP2, CRLF1, CSF2, DAW1, DDI2, DGKI, DSP, ESM1, ETV4, FAM241A, FLNC, G0S2, GALNT4, GP1BB, HAS2, HCN2, HERPUD1, HHIP, HSPA5, HSPB7, IGF2R, IGFBP3, IL27RA, IL6, ITGA2, KCNK3, KREMEN2, KRT34, KRTAP4-12, LAMB3, MANF, MAP3K7CL, MGLL, MIURF, NOP2, NPAS1, ODC1, OSBP2, P2RX5, PCDHGC5, PLAT, PLAUR, PNP, PODXL, PRRG3, PTX3, RGMB, RILP, SEL1L3, SELPLG, SEMA7A, SEPTIN5, SERPINB2, SERPINE1, SH3RF1, SLC20A1, SLC25A5, SLCO4A1, SLIT2, SPNS2, TAFA3, TAGLN, TCF7, TFPI2, THSD1, TMEM158, TMEM200A, TMT1B, TNC, TNFAIP8, UGDH, VEGFC, VGF, ZFP69B, ZGLP1, ZNF804A
Column: 41540_2025_590_MOESM2_ESM.xlsx-Genes_by_Cluster-Unnamed_5

Genes (104): ADAMTS6, AKAP12, ANGPTL4, ARC, AREG, ATP1B1, BCL10, BEX2, BIRC3, C11orf71, C11orf96, C3orf52, C6orf141, CBARP, CCDC190, CCL2, CD274, CD4, CD83, CLDN1, CRISPLD1, CXCL3, CXCL8, DKK1, DUSP5, DUSP6, DYNLT4, EGR4, ETS1, FEM1B, FGF1, FGF5, FOSB, FOXC2, GBP1, GBP2, GBX2, GOLGA8F, GPR183, GPR3, H2AC19, H2BC21, HES4, HLX, HSPB8, IFRD1, IL11, IL1B, ING2, INHBA, KBTBD11, KCNF1, KITLG, KLF13, KLF5, KRTAP1-5, KRTAP2-3, LIF, LOC128125822, MAP2K3, METRNL, MFSD2A, MSC, NAB2, NABP1, NET1, NFKB1, NFKB2, NIPAL1, NIPAL4, NTF4, PDGFA, PHLDA2, PMEPA1, POLR1G, PTGS2, PTHLH, RASSF8, RELB, RGCC, RGS2, RND3, RRAD, SCX, SERTAD2, SGK1, SLC16A6, SLC35E4, SNURF, SOCS1, SOD2, SPHK1, SPOCD1, SPRY2, SPRY4, STK38L, TIMP3, TMEM217, TNFAIP3, TRIM47, U2AF1, USP27X, ZNF281, ZNF597
Column: 41540_2025_590_MOESM2_ESM.xlsx-Genes_by_Cluster-Unnamed_6

Genes (153): ABL2, ADRB2, ARID3B, ARID5A, ARID5B, ARL5B, ATF3, BACH1, BCAR3, BCL6, BDNF, BHLHE40, BHLHE41, BTG2, CBX4, CCN2, CDKN1A, CGB7, CHMP1B, CLCF1, CREB5, CSRNP1, CXCL1, DACT1, DDIT3, DLX2, DORIP1, DUSP1, DUSP16, DUSP2, DUSP4, DUSP8, EDN1, EFNA1, EFNB2, EGR1, EGR2, EGR3, ERRFI1, ETS2, F3, FEM1C, FILIP1L, FOS, FOSL1, FOXC1, FOXD1, FZD8, GADD45A, GADD45B, GATA2, GEM, GPCPD1, GPR75, GSX2, HBEGF, HES1, HTR1B, IER2, IER3, IER5, IER5L, IFFO2, INSIG1, IQCJ-SCHIP1, IRAK2, IRF1, IRX5, ITPRIP, JAG1, JUN, JUNB, JUND, KBTBD8, KCTD11, KDM6B, KLF10, KLF11, KLF3, KLF6, KLF7, KLF9, KLHL21, LFNG, LURAP1L, MAFF, MAFK, MAP3K8, MB21D2, MCL1, MEX3B, MIDEAS, MIDN, MNT, MXD1, NAB1, NEDD9, NFIL3, NFKBIA, NFKBIE, NOCT, NPAS4, NR4A1, NR4A2, NR4A3, NUAK2, OSGIN1, PARD6B, PER1, PER2, PFKFB3, PIM3, PLD6, PLEKHF1, PLK3, PMAIP1, PPP1R15A, PPP1R3B, PTGER4, PXDC1, RBM7, RCAN1, REL, RELT, RHOB, SAMD4A, SERTAD1, SLC19A2, SLC25A25, SMAD7, SNAI1, SNAI2, SNX18, SOWAHC, SOX9, SPATA2L, SPMIP1, SYDE2, TIPARP, TMEM88, TNFSF9, TRAF1, TRIB1, TUFT1, USP36, USP53, UTP14C, ZBTB21, ZC3H12A, ZFP36, ZNF267, ZNF274, ZNF697
Column: 41540_2025_590_MOESM2_ESM.xlsx-Genes_by_Cluster-Unnamed_7

Genes (66): ADAMTS10, ADAMTS15, ADM, AHR, APOLD1, ARHGAP24, ATOH8, BAMBI, BCL3, CAND2, CD1A, CDC25C, CDC42EP4, CDKN2D, DNMT3B, DSN1, EPOR, ESPL1, FAM117B, FBXO32, FOXE1, FZD2, GARRE1, GLIS2, HAS3, HSD17B7, ID2, KSR1, LDLR, LIN52, LIPE, LRATD2, MBOAT1, MTCL1, MXD3, NR1D1, PALMD, PCED1B, PIK3R3, PIM1, PLEKHA6, PLPP3, PPAN-P2RY11, PPM1H, PRKCE, PTPRJ, RARA, RHOBTB1, RNF44, RUNX2, SHISA2, SLC16A14, SLC25A42, SLC30A4, SMAD3, SMAD6, SOX4, SSH1, TCF7L2, TESMIN, TLE3, TRIM6, USP54, WNT3, ZFP36L2, ZRANB3
Column: 41540_2025_590_MOESM2_ESM.xlsx-Genes_by_Cluster-Unnamed_8

Genes (29): ABTB3, AHRR, ATXN1, BBC3, BFSP1, BTBD19, CRISPLD2, CYP1B1, CYRIA, DHRS3, DRC11, EVI2B, GABARAPL1, GPR162, GPRC5C, IFITM10, JDP2, LRRN1, MXI1, MYO18A, NDRG4, PBX1, PIK3IP1, PLEKHA7, RAB26, RASL11A, TSPAN15, VSIR, WNT7B
Column: 41540_2025_590_MOESM2_ESM.xlsx-Genes_by_Cluster-Unnamed_9

Genes (35): ARHGAP11B, BICRA, BRICD5, CCDC142, CDKN1B, DLX5, DNASE1, EFNA4, EGFL8, FAM193B, GNB3, HCN3, IL18BP, KCTD21, LIME1, MAP3K1, OTX2, PHF12, PIF1, PLAG1, SETD1B, TICRR, TNFRSF10D, TNFRSF25, TRIB2, TSSK3, ZNF337, ZNF419, ZNF497, ZNF607, ZNF658, ZNF692, ZNF775, ZNF780A, ZSWIM3
Column: 41540_2025_590_MOESM2_ESM.xlsx-Genes_by_Cluster-Unnamed_10

Genes (129): ABTB2, ACBD7, ANGPTL2, ANKEF1, ARHGAP24, ARHGEF25, ARSI, ARTN, ASAP3, ATP8B3, ATXN1, BBC3, BFSP1, BHLHE41, BTBD19, BTN3A1, BTN3A3, C20orf96, C3orf18, CABLES1, CACNG7, CAVIN2, CDH18, CDK18, CDKN2B, CIART, COL4A3, CRISPLD2, CTF1, CTIF, CYP1B1, CYP26B1, CYRIA, DAAM2, DHRS3, DMRTA1, DRC10, DRC11, DYRK1B, EPB41, ETV1, EVI2A, EVI2B, FOXN3, FOXO4, GABARAPL1, GLIS1, GPR162, GPRC5A, GPRC5C, HEG1, HTR1B, IFIH1, IFIT1, IFIT2, IFITM10, IFT140, ITGB4, KCTD4, KIZ, KLHL24, LCTL, LMOD1, LRRN1, MBNL2, MED20, MINDY1, MMP11, MXI1, MYO18A, MZF1, NANOS1, NDRG4, NR1D2, OMA1, ORAI3, P2RX6, PAPPA, PBX1, PCMTD1, PCMTD2, PDGFRB, PDK2, PELI2, PER3, PGPEP1, PHF21A, PHOSPHO2, PIK3IP1, PKP2, PLAU, PLCE1, PLD1, PLEKHA7, PLSCR4, PNPLA3, PNRC1, RAB26, RARB, RASL11A, RFX5, RHPN1, RNF207, SAMD10, SATB1, SLC12A8, SLC26A4, SLC29A2, SLC2A11, SLC2A12, SLC6A6, SMPDL3A, SREBF1, STON1, TEF, TMEM164, TNFRSF1B, TNFSF9, TOX2, TP53INP1, TRIM6-TRIM34, TSPAN15, VDR, WNT7B, YPEL3, ZBED3, ZFYVE28, ZNF33B, ZNF395
Column: 41540_2025_590_MOESM2_ESM.xlsx-Genes_by_Cluster-Unnamed_11

Genes (114): ABHD5, ADAM19, ADAMTS1, ADTRP, AGO2, AKAP12, AMIGO2, ASB1, ATP1A3, BATF3, BMP2, BMPER, CAMK2B, CDCP1, CDK17, CHIC2, CLMP, CRLF1, CSGALNACT2, DAB2, DGKI, DKK2, DSP, E2F7, ELOVL7, ENTPD7, ESM1, FAM241A, FLNC, FRMD6, G0S2, GALNT4, GBP3, GTPBP4, H2AC18, HAS2, HHIP, HLX, HMGA2, HS3ST3A1, HSPB7, IGFBP3, IL32, IL6, KBTBD11, KCNK3, KCTD12, KREMEN2, KRT34, LAMB3, LRRC8C, MAK16, MAP3K7CL, MGLL, MICAL2, MOK, MYPN, NFX1, NIFK, NKX3-1, NLRP10, ODC1, OSBP2, PDLIM4, PLAUR, PMEPA1, PNP, PODXL, PTP4A1, PTX3, RAPH1, RFLNB, RGMB, RGS20, RILP, RRP1, RRP12, S1PR3, SAT1, SCG5, SELPLG, SEMA7A, SERPINB2, SERPINB8, SERPINE1, SLC20A1, SLCO4A1, SLX9, SMN1, SPNS2, STARD13, STC1, STEAP1B, SYTL3, TAFA3, TAGLN, TBX2, TFPI2, TLCD3A, TMEM158, TMEM200A, TMT1B, TNC, TNFAIP8, TRPC4, TUBB2A, U2AF1, UGDH, VEGFC, VGF, WDR20, WNK4, ZFP69B, ZNF804A
Column: 41540_2025_590_MOESM2_ESM.xlsx-Genes_by_Cluster-Unnamed_12

Genes (61): ABCC5, AHDC1, ARHGAP11B, BBS12, BCORL1, BICRA, BRICD5, CCDC142, CCNG2, CDKN1B, CHD7, DNASE1, EFNA4, EGFL8, ENGASE, FAM193B, FBXO43, FIGN, FKBPL, GID4, GNB3, HCN3, HDHD3, IGIP, IL18BP, KBTBD7, KCTD21, LIME1, LOC122513141, MAB21L1, MAP3K1, NFKBIZ, NOL4L, OTX2, PHF12, PIF1, PLAG1, PPARA, SETD1B, SYNGAP1, TBC1D3L, TEKTIP1, TICRR, TNFRSF10D, TNFRSF25, TRIB2, TSSK3, TUBD1, ZNF248, ZNF292, ZNF337, ZNF419, ZNF497, ZNF607, ZNF658, ZNF692, ZNF775, ZNF780A, ZNF862, ZSCAN2, ZSWIM3
Column: 41540_2025_590_MOESM2_ESM.xlsx-Genes_by_Cluster-Unnamed_13

Genes (97): ABLIM1, ACTG2, ANXA10, ARAP2, ASPNAT, ATP10A, ATP2B1, BAIAP2, BAK1, BEND3, CACHD1, CAMKK1, CBLB, CHSY3, CLIP2, CMKLR1, CRIP2, DAW1, DIRAS1, DLK2, DNAJB4, DOCK10, DPF3, EEIG1, EFR3B, ELFN1, ENAH, ERFL, ETV4, FAM131B, FST, GFPT2, GLI2, GPR137C, GRB14, HCN2, HTD2, IFNE, IGF1R, IGFBP1, IKZF2, IL27RA, INSYN2A, IRX3, ITGA2, ITGB8, JARID2, KCNJ8, KLF13, LEF1, MAP3K4, MAP6D1, MBOAT2, MEIS3, MFAP3L, MMP16, MYB, NAV3, NPAS1, NR3C2, NTNG1, OSBPL6, P2RX5, PAQR5, PCDH1, PCDHGC5, PLAT, PRR5, PTPRE, RAB7B, RASAL2, RBMS1, RDH10, RTN4R, SACK1H, SAMD11, SEL1L3, SEPTIN5, SH2B3, SH3BP5, SH3BP5L, SH3RF1, SHC4, SLC10A4, SLC41A2, SLIT2, SSBP3, SSTR1, TCF7, TET3, TIPE3, TNFRSF19, TNFRSF21, TNS1, ZEB1, ZNF365, ZNF469
Column: 41540_2025_590_MOESM2_ESM.xlsx-Genes_by_Cluster-Unnamed_14

Genes (114): ADRB2, ARID5A, ARID5B, ARL5B, ATF3, BCAR3, BCL6, BDNF, BHLHE40, BTG2, CBX4, CCN2, CDKN1A, CSRNP1, CXCL1, CXCL3, DACT1, DDIT3, DORIP1, DUSP1, DUSP10, DUSP16, DUSP2, DUSP8, EDN1, EFNA1, EFNB2, EGR1, EGR2, ERRFI1, FEM1C, FOS, FOSL1, FOXC1, FOXD1, FZD8, GADD45A, GADD45B, GATA2, GEM, GPR75, HES1, IER2, IER3, IER5, IER5L, IFFO2, INSIG1, IQCJ-SCHIP1, IRF1, JAG1, JUN, JUNB, JUND, KDM6B, KLF10, KLF11, KLF3, KLF6, KLF7, KLF9, KLHL21, LDLR, LFNG, LURAP1L, MAP3K8, MB21D2, MCL1, MIDEAS, MIDN, MNT, MXD1, NAB1, NABP1, NFIL3, NFKBIA, NOCT, NPAS4, NR4A1, NR4A2, NR4A3, NUAK2, OSGIN1, PARD6B, PER1, PER2, PFKFB3, PIM1, PIM3, PLD6, PLEKHF1, PLK3, PPP1R3B, PTGER4, RBM7, RCAN1, REL, RELT, RND3, SGK1, SLC25A25, SNX18, SOX9, SPMIP1, TIPARP, TRAF1, TRIB1, TUFT1, USP53, ZBTB21, ZC3H12A, ZFP36, ZNF267, ZNF697
Column: 41540_2025_590_MOESM2_ESM.xlsx-Genes_by_Cluster-Unnamed_15

Genes (81): ABL2, ANGPTL4, ARC, ARID3B, ASDURF, BACH1, CASP3, CCL3, CGB7, CHMP1B, CLCF1, CREB5, DLX2, DUSP4, DUSP5, DYNLT4, EGR3, ELL, ETS1, ETS2, F3, FILIP1L, FOSB, FOXC2, GBX2, GPCPD1, GSX2, HBEGF, HDAC9, HIVEP1, HIVEP2, ID2, IL11, ING2, INSYN2B, IRAK2, IRX5, ITPRIP, KBTBD8, KCTD11, MAFF, MAFK, MEX3B, MFSD2A, NEDD9, NET1, NFKBIE, NTF4, PINLYP, PLCXD1, PMAIP1, POLR1G, PPP1R15A, PXDC1, RASA2, RHOB, SACK1G, SAMD4A, SERTAD1, SLC19A2, SLC4A7, SMAD7, SMOX, SMURF2, SNAI1, SNAI2, SNURF, SOCS1, SOWAHC, SPATA2L, SPRY4, SPSB1, SYDE2, TMEM88, USP36, UTP14C, VPS37B, WDR43, ZNF274, ZNF441, ZSWIM6
Column: 41540_2025_590_MOESM2_ESM.xlsx-Genes_by_Cluster-Unnamed_16

Genes (122): ABHD8, ACKR3, ADAMTS10, ADAMTS15, ADM, ADORA1, ADRA1B, AHR, APOL6, APOLD1, ARHGEF10L, ATOH8, BAMBI, BCL2L11, BCL2L2-PABPN1, BCL3, BMF, BMP4, C1orf226, C21orf58, CAND2, CASTOR2, CDC25C, CDC42EP4, CDKN2D, CKLF-CMTM1, CNNM1, COQ8A, CREB3L4, CYB5R5, DAPK1, DDIT4, DENND2A, DLX5, DNMT3B, DSN1, EPOR, ESPL1, FAM117B, FAM229A, FBXL20, FBXO32, FOXE1, FOXS1, FRAT1, FZD2, GARRE1, GJD3, GLIS2, GPR39, HAS3, HBP1, HSD17B7, ITPKB, JMY, KSR1, LDB1, LIN52, LIPE, LRATD2, MBOAT1, MEX3A, MTCL1, MXD3, MYLIP, MYLK2, NR1D1, OSR1, PALMD, PCED1B, PDE5A, PIK3R3, PLEKHA6, PLK2, PLPP3, PPAN-P2RY11, PPP1R3C, PRKCE, PRR5L, PTPRJ, RALGDS, RARA, REC8, RHOBTB1, RNF144B, RNF44, RUNX2, SEC31B, SHISA2, SLC10A7, SLC16A13, SLC16A14, SLC25A42, SLC30A4, SLC40A1, SLC46A3, SMAD3, SMAD6, SNX15, SOX12, SOX4, SPEG, SSH1, STAT2, SUOX, TCF7L2, TESMIN, THAP8, TLE3, TNFRSF11B, TNS2, TRIM6, TVP23C-CDRT4, UPK3BL1, USP30, USP54, VMAC, WNT3, ZBTB44, ZBTB47, ZFP36L2, ZRANB3
Column: 41540_2025_590_MOESM2_ESM.xlsx-Genes_by_Cluster-Unnamed_17

Genes (96): ADAMTS6, ANKRD1, AREG, ATP1B1, BCL10, BEX2, BIRC3, C11orf71, C11orf96, C3orf52, C6orf141, CASS4, CBARP, CCDC190, CCL2, CD274, CD83, CITED2, CLDN1, CNN1, COL6A3, CRISPLD1, CSF2, CXCL8, DDI2, DKK1, DUSP6, EGR4, FEM1B, FGF1, FGF5, GBP1, GBP2, GOLGA8F, GP1BB, GPR183, GPR3, GPR68, GREM1, H2AC19, H2BC21, HES4, HIVEP3, HOMER1, HRH1, HSPB8, ICAM1, IFRD1, IL1B, INHBA, KCNF1, KITLG, KLF5, KRTAP1-5, KRTAP2-3, KRTAP4-12, KRTAP4-8, LIF, LOC128125822, MAP2K3, METRNL, MSC, NAB2, NFATC2, NFKB1, NFKB2, NIPAL1, NIPAL4, PCDH7, PDGFA, PHLDA2, PTGS2, PTHLH, RASSF8, RELB, RGCC, RGS2, RGS4, RRAD, SCX, SERTAD2, SLC16A6, SLC35E4, SOD2, SPHK1, SPOCD1, SPRY2, STK38L, TIMP3, TMEM217, TNFAIP3, TRIM47, TSLP, USP27X, ZNF281, ZNF597
Column: 41540_2025_590_MOESM2_ESM.xlsx-Genes_by_Cluster-Unnamed_18

Paper: PMC12540708
